Paper: PMC8373376
Gene lists read by software from the paper's tables and supplementary files (Rummagene). Names were converted to human gene symbols, whatever the organism studied; row order is not kept.

Column: elife-65417-supp2.docx-0-Transporter
Caption: and identified 20 SLC transporters, including SLC35D3, SLC35F1, and SLC35G2, among the SV-associated proteins (**Supplementary file 2**)  SLC transporters enriched in immunoisolated synaptic vesicles
Genes (20): SLC35G2 SLC9A7 SLC35F1 SLC3A2 SLC6A7 SLC22A17 SLC2A3 SLC12A6 SLC35D3 SLC6A1 SLC20A2 SLC2A13 SLC6A17 SLC8A1 SLC12A7 SLC4A10 SLC12A9 SLC5A7 SLC7A14 SLC8A2

Column: elife-65417-supp1.docx-0-Transporter
Caption: vesicular transporter – revealed a total of 40 candidate vesicular transporters (Figure 1E and **Supplementary file 1**)  Vesicular transporters identified in SLC localization profiling
Genes (40): SLC19A3 SLC6A17 SLC35C1 SLC5A3 SLC35F3 SLC35E4 SLC38A6 SLC25A13 SLC35D2 SLC35G2 SLC9A1 SLC40A1 SLC35F1 SLC35F2 SLC36A3 SLC5A12 SLC2A6 SLC35B4 SLC35A2 SLC30A3 SLC35D3 SLC52A3 SLC39A5 SLC38A4 SLC10A4 SLC48A1 SLC35B1 SLC6A7 SLC22A24 SLCO2B1 SLC5A7 SLC43A3 SLC7A4 SLC22A6 SLC41A2 SLC35A3 SLC25A40 SLC26A11 SLC6A14 SLC35F6
